Source: Rummagene, which extracts columns of genes from supplementary tables. Genes are given as human symbols even where the study used another organism, and not in the table's order.

Genes (6): COL1A1 GAPDH POU5F1 TNFRSF11B BGLAP TNFSF11
Column: 41598_2024_51957_MOESM1_ESM.pdf-1-Gene

Paper: PMC10827729
